Source: Rummagene, which extracts columns of genes from supplementary tables. Genes are given as human symbols even where the study used another organism, and not in the table's order.

Genes (16): MTARC2 SEPTIN6 MARCHF5 SEPTIN8 SEPTIN9 SEPTIN4 MARCHF7 MARCHF11 SEPTIN3 SEPTIN7 MARCHF9 MARCHF3 MARCHF1 MARCHF6 MARCHF2 MARCHF4
Column: mmc2.xlsx-Interhemispheric-Unnamed_3
Caption: Supplementary data 2

Paper: PMC7581968
